Paper: PMC13694346
Source: Rummagene, which extracts columns of genes from supplementary tables. Genes are given as human symbols even where the study used another organism, and not in the table's order.

Column: v1.xml-Table_3-Gene_rs_ID_Locus
Genes (18): ARPC1B CHRNA6 KPNA7 EPX CYP3A5 MBD6 ABCA9 PDAP1 MYH16 SACK1H MPPED1 ZSCAN25 EPHX2 DLK1 RELN MIDN UNCX ARHGEF1

Column: v1.xml-Table_3-Nearest_Phase_I_II_III_Gene
Genes (14): CYP3A4 ABCA9 CYP11B2 EPHX2 CYP2W1 MPO CYP3A7 GSTP1 CYP27B1 ABCA7 SULT2B1 CYP46A1 SULT4A1 CYP3A5

Column: 204_2026_4505_MOESM2_ESM.xlsx-Supplementary_Table_2-Unnamed_26
Genes (114): GALNT2 G6PD TMEM278 VBP1 PREX1 BUD31 EXOC6B CYP26B1 UGT2A3 CTDSP1 ZNF541 SPP2 ARHGEF1 CYP46A1 MYOF CUX2 ATAD3B HK1 IL34 DNASE1L1 DNAH14 SULT1C4 CPNE8 BMPR2 SBNO1 CYP3A43 RESP18 PTPRO NADK2 ZNF789 MPPED1 ZSCAN25 CSK REEP3 CHRNA6 GFUS KDM2A CYP3A5 EPHX2 MAPK15 MRPL20 CDK2AP1 PYCR3 ARID3B MIDN TRRAP DNPEP TMEM225B QPCT RAD9A CYP3A4 EPS8 INTS11 ALDH2 FCGBP HIPK2 SACK1H MPHOSPH9 CEP290 ACAP3 PAX2 EHMT1 CDK2AP2 UNCX ZC3HAV1 SLC8A2 PRKAG3 KLHL17 FAM3B NOP53 NAA25 L1CAM RELN MYH16 ABCA9 PLEKHN1 ARPC1B CENPM EPX PTCD1 DLK1 ABCC1 ATAD3A MBD6 TXNRD2 HCFC1 MTRFR ABCC12 NOSIP PDAP1 SKP2 CEP55 CABP2 TRPM8 UBL4A ABCB9 PITPNM2 SMURF1 BEGAIN KPNA7 TAS1R3 TNFRSF13C CYP1A2 CCDC33 SSH3 TBC1D10C MX2 FLNA ZG16 UBE2J2 PRKAG2 CHLSN NUCB1 ATP5MF-PTCD1

Column: 204_2026_4505_MOESM2_ESM.xlsx-Supplementary_Table_2-Unnamed_30
Genes (46): CYP24A1 ABCC6 CYP20A1 EPHX2 MGST1 CYP3A5 CYP27A1 ABCG1 CYP3A4 CYP11B2 ABCA7 NQO1 ABCB9 COMT UGT1A9 ABCD2 SULT1C4 CYP1A2 CYP26B1 ABCC12 SULT6B1 ABCD1 GSTP1 ABCF2 SULT2A1 CYP3A7 CYP46A1 ABCA2 SULT4A1 ABCA9 ABCB10 ALDH2 CYP2C19 GSTZ1 UGT3A2 EPHX1 CYP27B1 PTGIS CYP51A1 MPO ABCC10 TBXAS1 SULT1A4 CYP2W1 SULT2B1 UGT2B7
